Source: Rummagene, which extracts columns of genes from supplementary tables. Genes are given as human symbols even where the study used another organism, and not in the table's order.

Genes (5): AIM2, CASP1, CASP4, IL18, NLRP1
Column: JCMM-25-10403-s002.docx-0-Gene
Caption: lncRNAs and 5 mRNAs detection were displayed in detail in Table S1 and Table **S2**  Tab S2  Click here for additional data file

Paper: PMC8581320
